Paper: PMC4439963
Gene lists read by software from the paper's tables and supplementary files (Rummagene). Names were converted to human gene symbols, whatever the organism studied; row order is not kept.

Column: CEJI-39-47736.nxml--Gene
Caption: denaturation cycles at 95°C for 15 second, annealing for 10 seconds at optimized temperature (**Table 1**)  Primer sequences and appropriate annealing temperatures used during real-time PCR reactionTLR4MyD88TRAF6NOD1HMGB1GAPDH
Genes (5): GAPDH, HMGB1, NOD1, TLR4, TRAF6
